Gene lists read by software from the paper's tables and supplementary files (Rummagene). Names were converted to human gene symbols, whatever the organism studied; row order is not kept.

Genes (11): BDP1, DMBT1, GNPTG, ITPR1, MUC1, OPRPN, PODXL, PRR27, PRR4, SMR3A, STK10
Column: mmc2.xlsx-O-glycopeptides-Protein_Name

Genes (10): DMBT1, GNPTG, ITPR1, MUC1, OPRPN, PODXL, PRR27, PRR4, SMR3A, STK10
Column: mmc2.xlsx-Glycosites_Supplementary_Table-Protein_Name

Paper: PMC12450620
